Paper: PMC6305104
Source: Rummagene, which extracts columns of genes from supplementary tables. Genes are given as human symbols even where the study used another organism, and not in the table's order.

Column: ganc-09-232.nxml--Unnamed_0
Caption: with at least one miRNA that had a fold change >1.50 or <0.67 (Table **3**)  MiRNA-mRNA associations for differential (carcinoma minus normal mucosa) expression in colorectal cancer casesGeneBCL2BCL2L1CCND1CNTF1CSF2RBFHL1IL10RAIL24IL6RIL6STIL7RLIFRMYCOSMPIK3CDPTPN11STAT1
Genes (16): BCL2, BCL2L1, CCND1, CSF2RB, FHL1, IL10RA, IL24, IL6R, IL6ST, IL7R, LIFR, MYC, OSM, PIK3CD, PTPN11, STAT1
